Paper: PMC9376237
Gene lists read by software from the paper's tables and supplementary files (Rummagene). Names were converted to human gene symbols, whatever the organism studied; row order is not kept.

Column: fvets-09-938380.nxml--Unnamed_0
Caption: CFU g−1 following incubation under harsh conditions, resulting in a survival rate of ~39% (**Table 3**)  Cell viability of microencapsulated Enterococcus faecium with various gel and prebiotic concentrations after incubation in simulated fish gastric juices (0.08 M HCl containing 0.2% NaCl, pH 1.4) for 0, 30, 60, 90, and 120 min and sequentially in stimulated fish intestinal juice containing (0.5% w/v oxgall, pH 8 at 37°C for 120 min)Un-microencapsulated cellsALGF1F2F3F4F5F6F7
Genes (5): ATP5PF, F2, F3, F5, F7
